Gene lists read by software from the paper's tables and supplementary files (Rummagene). Names were converted to human gene symbols, whatever the organism studied; row order is not kept.

Genes (7): GAPDH, CYP3A4, PROM1, HNF1B, KRT19, ALB, HNF4A
Column: mmc7.xlsx-Sheet1-Unnamed_0
Caption: **Table S6**  Table S6. Primers for RT-qPCR (human and mouse), related to STAR Methods

Paper: PMC8900617
